Paper: PMC5738441
Source: Rummagene, which extracts columns of genes from supplementary tables. Genes are given as human symbols even where the study used another organism, and not in the table's order.

Column: 41467_2017_2363_MOESM5_ESM.xlsx-List_of_74_proteins-Gene_Name
Caption: the best chance of being direct targets of tankyrase-mediated ubiquitylation and degradation. Of the **2**  Supplementary Data 2
Genes (69): PATL1, VAMP8, DPYSL2, TARBP2, DICER1, DDX27, MCCC2, LGALS1, IRGQ, REEP6, NKD2, MCM5, HYAL3, MPDZ, SIRT1, TUSC1, AS3MT, CYP51A1, NOTCH2, TNRC6A, GTF3A, LENG9, YTHDC2, MED26, FER, MRI1, HECTD1, TATDN3, SHB, DCAF5, MICU2, SMYD2, GLCCI1, GALK1, RNF146, TESC, EGLN1, CLPP, NOTCH3, PLCD3, TARBP1, BCAS3, AMOTL1, FN1, CHEK2, TBC1D8B, GPR108, GPC4, CBX3, ADCY9, NRGN, SH3BP5, AMOTL2, PAN3, MIEN1, PIK3R2, BCKDK, ATP5F1D, ZNF609, EEF2, ALG2, IRS4, GRK2, AKAP8, BLZF1, DUS3L, AXIN1, EN2, MBD2

Column: 41467_2017_2363_MOESM4_ESM.xlsx-Log2_WTvsMut__Fold_1_5_p_0_05-Gene_Name
Caption: 38 and interrogated by mass spectrometry. We quantified 7254 proteins (Fig. 2c; Supplementary Data **1**)  Supplementary Data 1
Genes (71): NAA16, PLIN2, BASP1, SLC27A2, ARFGEF3, KIF1A, GLT8D1, TENM1, SLC25A1, VAMP8, GSPT2, FLNA, MYEF2, S100A10, UCHL1, PKP2, ABCA3, PRXL2A, MAGED2, STXBP6, PODXL, ATAD3B, AS3MT, TUBB2B, LONRF2, MFAP3, CT45A9, AMOTL2, EPPK1, RWDD1, SV2A, MLH1, ETHE1, NEFM, NUDT19, PMS1, GNAO1, AMOTL1, PYGL, QDPR, MAP7D2, PLEKHA7, HK1, PMS2, CA2, CTH, GLDC, HMOX1, RTN1, ASS1, PROCR, FER, CITED1, GPC3, CELF2, TCEAL3, ALG5, OXCT1, RCC2, UBE3B, FN1, KRT18, NUP210, TSC22D1, PCK2, ANXA2, ENO1, MBNL3, ENO2, GSTP1, SIRT7
